Gene lists read by software from the paper's tables and supplementary files (Rummagene). Names were converted to human gene symbols, whatever the organism studied; row order is not kept.

Genes (20): A4GALT APC DCX DMPK FN1 GPC1 GPI HRG IFNA1 IRF6 JUP MAP3K14 MMRN1 MSC PGF TFPI TNF TNFRSF11B TNFSF11 VEGFA
Column: 223_2025_Article_1413.nxml-Table_2-Abbreviation

Paper: PMC12289770
